Gene lists read by software from the paper's tables and supplementary files (Rummagene). Names were converted to human gene symbols, whatever the organism studied; row order is not kept.

Genes (16): NEDD4, SP1, CAV1, PIAS2, CTBP1, FBXO9, ABL1, WWTR1, TGIF1, IRF6, NOCT, FOXP3, MED14, MEN1, SIAH2, HDAC1
Column: main.nxml--Proteins_Bound_to_GLIS2
Caption: Health, Bethesda, MD was used to analyze the data, and the figures were cropped. **Table 3**  Antibodies Used in the Studyβ-actinGLIS2α-SMACol1α1TIMP1P75NTRGFAPPLIN2ADIPOR1FABP4CD36SCD1PPAR-γHDAC3RORα

Genes (9): GLIS2, PLIN2, CD36, FABP4, TIMP1, ADIPOR1, GFAP, HDAC3, SCD
Column: main.nxml--Antibody

Paper: PMC9792572
